Source: Rummagene, which extracts columns of genes from supplementary tables. Genes are given as human symbols even where the study used another organism, and not in the table's order.

Genes (36): CCR5 AXL CCL22 CD3D CCL19 CD28 CCR6 CCL3 CD34 ADORA2A CCL2 CD3G CD27 CD3E CCR2 BTLA CCL3L1 CCL8 CD40LG CD47 CCR1 CCL4 CD5 CCR7 CD14 CCL17 CD40 CD180 CD4 CD209 CD163 CCR4 CD44 CD58 CCL5 CD33
Column: 40425_2019_720_MOESM1_ESM.docx-0-Table_S1_The_200_predetermined_genes_of_interest
Caption: comprising 730 immune-related genes and 40 housekeeping genes (NanoString Technologies). Tumor-derived RNA obtained from 8**1**  Table S1. The 200 predetermined genes of interest. (DOCX 23 kb)

Genes (37): GZMB CMKLR1 GZMA CD7 CXCL16 CSF3R FCGR2B FOXP3 FCGR3A CXCR2 CLEC7A CD68 CD84 CD6 FCGR2A CD86 CXCL12 CD74 CD8B CXCR4 CD8A CXCL11 CD83 CXCR1 CD80 CX3CR1 CSF1R EOMES CD96 CXCL1 CTLA4 CX3CL1 CXCL10 CSF2RB CXCL9 CXCR3 FCGR1A
Column: 40425_2019_720_MOESM1_ESM.docx-0-Table_S1_The_200_predetermined_genes_of_interest_1
Caption: comprising 730 immune-related genes and 40 housekeeping genes (NanoString Technologies). Tumor-derived RNA obtained from 8**1**  Table S1. The 200 predetermined genes of interest. (DOCX 23 kb)

Genes (34): IL18 IL12A HLA-DRB3 HLA-DRA ICOS HLA-DOB IL18RAP IL7 IL10 IL7R IL18R1 IFNG IL12RB1 GZMH ITGA4 IL1A HLA-DMB IL21R HLA-DPA1 IL15RA IDO1 HLA-DMA GZMK HLA-DPB1 ICOSLG ICAM3 IL1B IL16 CXCL8 IL12RB2 IRF4 IRF8 IRF1 GZMM
Column: 40425_2019_720_MOESM1_ESM.docx-0-Table_S1_The_200_predetermined_genes_of_interest_2
Caption: comprising 730 immune-related genes and 40 housekeeping genes (NanoString Technologies). Tumor-derived RNA obtained from 8**1**  Table S1. The 200 predetermined genes of interest. (DOCX 23 kb)

Genes (21): PDGFRB LILRB1 NRP1 JAK2 ITK LAG3 PRF1 LY96 MARCO LCK PSMB10 LYN LTA LTB REL JAK1 KLRG1 NOD2 LY86 PDGFC RUNX1
Column: 40425_2019_720_MOESM1_ESM.docx-0-Table_S1_The_200_predetermined_genes_of_interest_3
Caption: comprising 730 immune-related genes and 40 housekeeping genes (NanoString Technologies). Tumor-derived RNA obtained from 8**1**  Table S1. The 200 predetermined genes of interest. (DOCX 23 kb)

Genes (31): TCF7 TLR3 TNFSF12 TNFRSF8 TXK XCR1 VEGFC SLAMF7 VEGFA XCL2 TLR4 STAT1 TLR7 TLR1 TLR9 TNFSF8 TNF STAT4 TICAM1 SELPLG TLR5 TLR2 TLR6 TIGIT TGFB1 SLAMF6 TICAM2 TLR10 ZAP70 TLR8 VCAM1
Column: 40425_2019_720_MOESM1_ESM.docx-0-Table_S1_The_200_predetermined_genes_of_interest_4
Caption: comprising 730 immune-related genes and 40 housekeeping genes (NanoString Technologies). Tumor-derived RNA obtained from 8**1**  Table S1. The 200 predetermined genes of interest. (DOCX 23 kb)

Genes (30): LCK CD5 EOMES ZAP70 CD8A GZMH CXCR3 CD3D CD3G IL15RA XCR1 GZMM IL12RB1 CD8B GZMK CD3E KLRG1 IL12RB2 ICOS IFNG TNF CD27 CD44 IL7R PRF1 GZMA GZMB CD28 CX3CR1 CD7
Column: 40425_2019_720_MOESM8_ESM.docx-0-Table_S5_Predetermined_genes_for_each_immune_cell_signature
Caption: also analyzed as a comparator group. Of note, antitumor immune-related gene expression (Additional file **8**)  Table S5. Predetermined genes for each immune cell signature. (DOCX 23 kb)

Genes (15): CD4 IL12RB2 BTLA STAT4 CD3D CD3G LCK CD44 IFNG IL12RB1 TXK CD40LG ZAP70 CD3E LTA
Column: 40425_2019_720_MOESM8_ESM.docx-0-Table_S5_Predetermined_genes_for_each_immune_cell_signature_1
Caption: also analyzed as a comparator group. Of note, antitumor immune-related gene expression (Additional file **8**)  Table S5. Predetermined genes for each immune cell signature. (DOCX 23 kb)

Genes (30): HLA-DPA1 TLR1 TLR2 CD86 CD40 CXCL10 CD80 TLR10 HLA-DRA HLA-DRB3 CD74 HLA-DMA CXCL16 CD83 TLR3 IRF4 TLR7 LY86 CXCL9 CLEC7A HLA-DPB1 TLR4 HLA-DMB TLR5 HLA-DOB CD58 CXCL11 TLR9 TLR6 TLR8
Column: 40425_2019_720_MOESM8_ESM.docx-0-Table_S5_Predetermined_genes_for_each_immune_cell_signature_3
Caption: also analyzed as a comparator group. Of note, antitumor immune-related gene expression (Additional file **8**)  Table S5. Predetermined genes for each immune cell signature. (DOCX 23 kb)

Paper: PMC6743146
